Gene lists read by software from the paper's tables and supplementary files (Rummagene). Names were converted to human gene symbols, whatever the organism studied; row order is not kept.

Genes (9): H6PD, IRS2, ACOX2, APOA1, ABCG8, BRSK2, APBB1IP, HNF4A, ACTB
Column: fvets-07-632476.nxml--Gene
Caption: an NCBI Primer-BLAST tool based on the NCBI sequence. Primer sequences are shown in **Table 1**  Primer sequences used in the RT-qPCR reactionUBACTBG6PDHABCG8HNF4AACOX2APBB1IPBRSK2APOA1IRS2

Paper: PMC7886801
